Paper: PMC2813871
Source: Rummagene, which extracts columns of genes from supplementary tables. Genes are given as human symbols even where the study used another organism, and not in the table's order.

Column: pone.0008979.s002.xls-Sheet1-symbol
Caption: scores [13]. Replicates were averaged to generate a cumulative B score for each shRNA (**Table S1**)  Primary screen B scores for MCF7, MDA-MB-231, MDA-MB-453 AND T47D cell lines. B-scores for all shRNAs tested in the cell viability/proliferation for each of the cell lines screened. All shRNA constructs are listed by their TRC identifier under “clone ID”. Asterisks denote wells that were removed for technical reasons.(0.74 MB XLS)  Click here for additional data file
Genes (889): PIK3R4, PKN1, SYT4, DHH, RFK, TK2, CKMT2, RPS6KA5, BMPR2, CDKN2C, ITCH, CDK15, E2F1, PIK3R3, EXT1, PKMYT1, PTK7, PFKP, GCK, CDK12, STK3, KIDINS220, HUNK, ATM, MAP3K12, CDK7, PACSIN3, GZMA, ROCK1, TERF2IP, TNK2, PRKAG3, PPP1R14D, NRAS, MAPK8IP2, AURKC, PPP1R14B, NEDD4L, CAMK2D, ERBB2, MAP3K6, MLST8, PICK1, RBL1, PFKFB2, HIPK4, GPSM2, CDK10, PHKB, SCYL1, PIK3CB, RPS6KA6, KDR, DYRK1B, AKAP13, TSSK2, WEE1, PRKAR1A, BMPR1B, AKAP5, MAGI3, VRK2, TRIB1, NUAK2, RPS6KL1, CNP, IHH, MKNK1, GUK1, PRKCH, TNS2, CKM, DDR1, PRKAG2, PPARG, CDK17, DCK, PIM1, TK1, HK3, ACVRL1, TSC1, AK5, HASPIN, MAPKAPK5, MOB3B, LMTK1, MTOR, CTDSP2, PRKAR1B, FIGN, PRKACA, SYT14, FUS, PI4K2B, TRIB2, MAPK3, NME2, TINF2, ARHGAP29, NTRK3, HGF, ADK, ADCK1, MINK1, FLT3, FRK, TAF1, PDK1, C17orf75, RACK1, CDC42SE2, STKLD1, MAPKAPK2, PACSIN1, STK11IP, PGK1, AURKAIP1, STK26, LMTK3, EPHA8, MET, CLK4, PIK3C2B, ZAP70, INSRR, RPS6KA3, PRKCE, FGFR3, NRK, ZC3HC1, PLD1, EPHA2, ELAC2, ALPK3, RIPK4, MAPK8, EPHA7, MAP2K1, PHKG1, PDK2, CD40, HIPK2, UCK1, CPNE1, DGKE, CPT2, CDK19, WTAP, DNA2, PIP4K2C, FGR, DYRK4, CDK13, AKAP12, MAPK15, TRAF3IP3, CCL2, MYLK, GRK3, GK, PRKDC, CAVIN3, RIMS4, ACP6, PIK3R5, EEF2K, CERKL, RPS6KA1, MUSK, DVL1, DGKD, TAB1, PNCK, MAPK8IP3, LRRK2, IRAK2, JUN, TAF1L, KRAS, STK39, CAMK1, CERK, PFKL, MAPK4, MAX, ULK1, PANK4, STK33, MBIP, PACSIN2, GSC, DAPK2, NME1, STK32C, CKB, TJP2, BRD4, PCK2, PFKFB4, MST1R, PRKAG1, PTPRN2, SOX2, CDC42BPG, TESK2, GTF2H1, OTOF, CAMK1G, DGUOK, NEK9, CDK18, ELAVL4, ADCK2, LIMK2, NAGK, GRK6, PIP5K1A, PRKCSH, ELP1, CCR2, CALM3, HIPK3, MARK3, IKBKE, FAS, PIP4K2B, PRKRA, EPHA4, RXRB, MPP1, CALM1, TTBK1, PDPK1, ITSN2, RIOK1, NEK8, PPP1R1C, NME5, PRKCQ, MELK, ESR1, YES1, BMPR1A, MERTK, PPP1R12C, SSH1, DYRK3, SRMS, PLA2G4B, ILK, KSR1, PTCH2, AMHR2, ACVR1, HNRNPA2B1, PXK, TEX14, NF2, PRKD3, TEC, MAP4K2, PBK, RCSD1, CBL, KAT7, RIPK1, GSK3B, ITK, TRIB3, DYRK1A, VRK3, MADD, TNFRSF11B, PAK4, RET, ACVR1B, DUSP10, TRPV5, SOCS5, MAPK10, AURKB, GNE, CDKN1C, PHACTR3, MASTL, PTK2B, MAP3K11, DDR2, TTN, PRKAA1, CHEK2, DCLK1, RBKS, MCTP1, EPHA10, BRD2, FXN, RHEB, BCKDK, MAP3K8, AKAP9, CASK, TGFA, PPFIA4, STK38L, HSPB8, PIK3AP1, PINK1, CDC7, CSNK1A1L, PPARA, FOXO1, SUZ12, EPHB6, FN3K, LCK, CRKL, NEK6, CDK9, NEK3, PRKX, PKLR, NEK11, MARK2, MAPK7, TYROBP, EPHA3, ADPGK, MAP3K20, DSTYK, BRD3, IGBP1, IRS1, MOB3C, CAMK2G, WNK3, CIB2, MAPKBP1, TNIK, NME6, MAP3K5, STAC3, NME4, CDK11A, MSH5, GRK2, MAP2K5, CDKL5, DLG2, FASN, PLK1, CDK5, ACP4, RPH3A, SYT11, CTDSPL, EIF2AK1, MYO3A, ACVR2A, CAMKK2, BRCA1, TTK, LIMK1, ROCK2, DYSF, TWF2, ITGAV, RIMS1, WNK4, SNAI3, PLCB1, FGFR1, ITPKB, KSR2, PDGFRB, DMPK, MOB1B, PCK1, MORC1, CSMD1, PLCD4, BMX, MRE11, BUB1B, EPHB4, NR1H4, HRAS, PAK1, AK3, PLK3, TAOK1, STK16, PLK4, CILK1, CHKA, FLT4, MAST1, POT1, CPNE3, PPARD, BRAF, PANK2, GZMB, PRP4K, TLK2, PTPN21, SKI, WNT1, PHKA2, HGS, RASSF5, GSK3A, MAP3K14, PRKG1, PRKCG, PRPS2, HSP90AA1, STRADA, CDK4, MAPK12, ITPK1, PTK6, CHUK, SHPK, TWF1, INPP5D, RUBCN, DYRK2, UGP2, RBL2, DAPK3, NRBP1, HCAR2, TAOK3, EXOSC10, CDKL4, AURKA, STK32B, PDGFRL, PIP5K1B, DKC1, DLG1, MAP4K5, CDKL2, STK17A, PRKCB, MAST3, TGFBR2, PDIK1L, PSKH2, INSR, GRK1, CDKN2A, ARHGEF25, PTPRU, RASAL2, HSPA5, PPP1R17, AKT2, COL3A1, STK10, TXK, RPS6KA4, PDK4, INPP4A, LRRK1, CDKN1B, ABL1, RPS6KC1, CINP, WIF1, PRKG2, TYRO3, RASA1, MORC3, STK32A, ACACB, GRK5, CAMK2A, BCL2L11, MANF, AKT3, PAK6, CIT, RIPK2, AK2, CDK8, GCKR, CSNK1G2, SCYL3, SDHD, OBSCN, FES, SLC67A1, AKAP6, TNNI3K, IBTK, DLEC1, NEK1, DCC, PRPS1, RNASEL, FLT3LG, NF1, FOXO4, UCK2, ACVR2B, OXSR1, RXRG, LAMTOR3, PDGFRA, LYN, PLCB4, MAP2K2, DLG4, PRKAA2, AK1, ALK, STK24, CALM2, IP6K2, PRKCA, CSNK2A2, NTRK1, PRKAR2A, NME3, MSH2, DUSP12, MYC, PKM, CSNK1G3, MYO3B, VAV1, PLCG2, PLCD1, STK25, NUAK1, PAK3, GMIP, JAK2, MCTP2, DGKH, TTBK2, LIG4, NEK7, RASA2, TGFBR1, MAPKAPK3, ARAF, MAP2K6, GLI2, AK7, CAMK1D, GUCY2D, PIK3CG, GUCY2F, DNAJC6, PFKM, CDK11B, ROR1, MAPK6, MAP4K4, PRKCI, PAK5, SYK, MPP2, MAP2K4, CERT1, GALK2, ADCK5, PAK2, MAP4K3, PMS1, ARF1, PIK3C2A, TRPV6, ABL2, UNC13B, RPTOR, PRKCD, ULK2, DMBT1, REL, PKN2, CCNB3, IGF1R, EP300, NME7, HCK, PI4K2A, PLAUR, SIK2, STK17B, UCKL1, DGKI, BMP2K, EXO1, CHKB, STK11, PGK2, FER, MARK1, STRADB, MAP2K7, PANK1, ALPK2, MAPK14, NTRK2, DUSP14, EPHA5, IRAK3, CYLD, FCSK, PHKA1, CLK1, PRKD1, BRDT, CDK16, PIP5K1C, PLCB3, STK4, EGLN1, PIK3CA, PFKFB1, TNK1, PTH1R, NRGN, PDP1, MAP3K4, XYLB, DGKB, MLH3, GAK, TSKS, CAMKK1, GALK1, CSNK2A1, MOB3A, TYK2, STYK1, CDK3, PIK3C3, ERBB3, DGKZ, CMPK1, MAP3K2, EXT2, HK1, SPEG, ITGB3, RIPK3, VHL, CDKL1, IRAK4, EIF2AK2, SMARCB1, PANK3, PLCL1, PIP4K2A, ETNK2, SRPK3, TIE1, TEK, NEK4, ESYT1, PIK3CD, SYTL5, RPS6KB1, DTYMK, ANKK1, XRCC6, GK2, KIT, PIM3, MAPK13, DOCK4, GGT7, WWP2, AKT1, CSNK1D, PTK2, RPS6KB2, EIF2AK3, PRKACB, ITSN1, NR1I3, AKAP3, WNK1, PLCB2, DOK1, PTP4A3, ACVR1C, AKAP8, TSSK3, MYLK2, RIOK2, RPA2, EGFR, MYO9B, RPGRIP1, PTPRT, MKNK2, EPHB1, CDK20, PRKCZ, SMG6, INPP4B, EPHB3, TRIO, STK38, MPP3, CSNK1E, PSKH1, PDXK, FASTK, BUB1, COQ8A, WNK2, DGKA, MAPKAP1, SH3KBP1, DGKG, PPM1E, HECW1, PTBP1, PRKAR2B, TDP2, CKS2, RASA3, MAK, STK36, PPP1R13B, PMVK, SOD1, MAP3K3, TRPM7, MAGI1, SF1, MAPK9, TAOK2, JAK3, PDGFB, SHH, PIK3R1, RAF1, AKAP7, CLK2, CDH1, SYT5, RIC8B, EPHA6, ALYREF, MAP3K13, NUCKS1, DVL2, GKAP1, NEK2, GRK4, SGK2, PHKG2, AKAP10, PLCZ1, ERN1, IPMK, PIN1, TLK1, MAPK8IP1, WHR1, AKAP4, TRPM6, THBS1, MOS, PIK3R2, SNRK, IP6K3, MAPK11, SMG1, ATR, SYT16, PIK3C2G, CSNK1A1, MVK, CPNE2, HK2, VRK1, TPK1, FN3KRP, FGFR2, IRAK1, TBK1, MAP3K7, PRKD2, SYT2, MAP3K9, ROS1, CKS1B, CHEK1, ZMYND8, ERBB4, LATS2, FGFR4, MATK, PKIG, EGLN3, PIM2, MAP2K3, NR1I2, PLK2, MAP3K10, JAK1, ENDOG, TESK1, RPS6KA2, RYK, AXL, BLK, PPP2R5A, PRKAB2, RGS3, LTK, DAPK1, TSSK6, GUCY2C, DAB2IP, NLK, ETNK1, SGK3, LATS1, PSMD14, MOB1A, DGKQ, FYN, APPL1, AKAP14, XRCC5, SLK, STK35, CAMK4, ARHGEF2, CDKL3, MAPK1, CDC42BPA, MAP3K1, MAST2, CSK, AAK1, CAMK2B, NPR2, TEP1, CDK2, CDK5R1, MAP4K1, TIAM1, PAPSS1, ALPK1, AKAP11, CIB3, STK31, UHMK1, CLK3, ITPKC, ITPKA, CNKSR1, PASK, EPHB2, PLCL2, PPP2R5B, MAST4, RPA1, AKAP8L, FLT1, EPHA1, CDK14, SKAP1, BRSK2, CDK6, ROR2, AKIP1, CDC42BPB, BTK, MYOF, TP53RK, PPM1F, KHK, CSF1R, BCR, SRPK2, RXRA
